Paper: PMC9852696
Gene lists read by software from the paper's tables and supplementary files (Rummagene). Names were converted to human gene symbols, whatever the organism studied; row order is not kept.

Column: mmc2.xlsx-Fig_3A-Volcano_plot_showing_differentially_regulated_genes_DEG_in_LNMC_samples
Caption: Data S1. Raw data from experiments related to Figures 1, 3–7, S2, S3, and S5–S9
Genes (770): ABCB1 ABCF1 ABL1 ADA AGER AHR AICDA AIRE AKT3 ALAS1 ALOX12 ALOX15 ALOX5 ANP32B APOE APP AREG ARG1 ARG2 ARHGDIB ATF2 ATG10 ATG12 ATG16L1 ATG5 ATG7 ATM B2M B3GAT1 BAD BATF BATF3 BAX BCAP31 BCL10 BCL2 BCL2L1 BCL2L11 BCL3 BCL6 BID BIRC2 BLK BLNK BORCS8 BST2 BTK BTLA C1QA C1QB C1QBP C1R C1S C2 C3 C3AR1 C4A C4B C4BPA C5 C6 C7 C8A C8B C8G C9 CAMP CARD9 CASP1 CASP10 CASP2 CASP3 CASP8 CCL1 CCL11 CCL13 CCL15 CCL16 CCL17 CCL18 CCL19 CCL2 CCL20 CCL21 CCL22 CCL23 CCL24 CCL26 CCL3 CCL4 CCL5 CCL7 CCL8 CCND3 CCR1 CCR10 CCR2 CCR3 CCR4 CCR5 CCR6 CCR7 CCR8 CCRL2 CD14 CD160 CD163 CD164 CD19 CD1A CD1B CD1C CD1D CD1E CD2 CD207 CD209 CD22 CD24 CD244 CD247 CD27 CD274 CD276 CD28 CD34 CD36 CD38 CD3D CD3E CD3G CD4 CD40 CD40LG CD44 CD46 CD47 CD48 CD5 CD53 CD55 CD58 CD59 CD6 CD68 CD69 CD7 CD70 CD74 CD79A CD79B CD80 CD81 CD82 CD83 CD86 CD8A CD8B CD9 CD96 CD99 CDC42 CDH5 CDKN1A CEACAM1 CEACAM3 CEACAM6 CEACAM8 CEBPB CFB CFD CFH CFI CFL1 CFP CHIT1 CHUK CIITA CISH CLEC4A CLEC4E CLEC5A CLEC6A CLEC7A CLU CMA1 CMKLR1 CR1 CR2 CRADD CREB1 CRP CSF1 CSF1R CSF2 CSF2RB CSF3 CSF3R CTLA4 CTNNB1 CTSC CTSG CTSS CUL9 CX3CL1 CX3CR1 CXCL1 CXCL10 CXCL11 CXCL12 CXCL13 CXCL14 CXCL2 CXCL3 CXCL5 CXCL6 CXCL8 CXCL9 CXCR1 CXCR2 CXCR3 CXCR4 CXCR5 CXCR6 CYBB CYSLTR1 CYSLTR2 DAXX DDIT3 DDX50 DEFA1 DEFB1 DEFB103A DEFB4A DOCK9 DPP4 DUSP4 EBI3 EDNRB EGR1 EGR2 EIF2A EIF2AK2 ELK1 ELP1 ENTPD1 EOMES ERCC3 ETS1 EWSR1 F13A1 FADD FAS FASLG FCAR FCER1A FCER1G FCER2 FCGR1A FCGR2A FCGR2B FCGRT FEZ1 FKBP5 FLT1 FLT3LG FN1 FOS FOXJ1 FOXP3 FPR2 FUT5 FXYD2 FYN G6PD GATA3 GBP1 GFI1 GNAQ GNAS GNB1 GNGT1 GNLY GP1BB GPI GPR183 GRB2 GTF3C1 GUSB GZMA GZMB GZMH GZMK GZMM HAMP HAVCR2 HDAC3 HDAC4 HFE HIF1A HLA-A HLA-B HLA-C HLA-DMA HLA-DMB HLA-DOB HLA-DPA1 HLA-DPB1 HLA-DQA1 HLA-DQB1 HLA-DRA HLA-DRB1 HMGB1 HMGB2 HMGN1 HPRT1 HRAS HSD11B1 HSH2D HSPB1 HSPB2 ICAM1 ICAM2 ICAM3 ICAM4 ICAM5 ICOS ICOSLG IDO1 IDO2 IFI16 IFI35 IFI44 IFIH1 IFIT1 IFIT2 IFIT3 IFITM1 IFNA2 IFNA4 IFNAR1 IFNAR2 IFNB1 IFNG IFNGR1 IFNGR2 IFNL1 IFNL2 IFNL3 IGF2R IKBKB IKBKE IKBKG IKZF1 IKZF2 IKZF3 IL10 IL10RA IL10RB IL11 IL11RA IL12A IL12B IL12RB1 IL12RB2 IL13 IL13RA1 IL15 IL16 IL17A IL17B IL17F IL17RA IL18 IL18R1 IL18RAP IL19 IL1A IL1B IL1R1 IL1R2 IL1RAP IL1RN IL2 IL20 IL21 IL21R IL22 IL22RA2 IL23A IL23R IL26 IL27 IL2RA IL2RB IL2RG IL3 IL33 IL33R IL36R IL3RA IL4 IL4R IL5 IL5RA IL6 IL6R IL6ST IL7 IL7R IL9 ILF3 IRAK1 IRAK2 IRAK3 IRAK4 IRF1 IRF3 IRF4 IRF5 IRF7 IRF8 IRGC IRGM ISG20 ITGA2B ITGA4 ITGA5 ITGA6 ITGAE ITGAL ITGAM ITGAX ITGB1 ITGB2 ITLN1 ITLN2 JAK1 JAK2 JAK3 JUN KCNJ2 KEAP1 KIR2DL4 KIR3DL1 KIR3DL2 KIR3DL3 KIR3DS1 KIT KLRB1 KLRC1 KLRC2 KLRC3 KLRD1 KLRF1 KLRF2 KLRG1 KLRG2 KLRK1 KNG1 LAG3 LAIR1 LAIR2 LAMP3 LCK LCP2 LEF1 LGALS3 LIF LILRA1 LILRA2 LILRA3 LILRA4 LILRA5 LILRA6 LILRB1 LILRB2 LILRB3 LILRB4 LILRB5 LIMK1 LITAF LTA LTB LTB4R LTB4R2 LTBR LTF LTK LY96 MAF MAFF MAFG MAFK MALT1 MAP2K1 MAP2K4 MAP2K6 MAP3K1 MAP3K5 MAP3K7 MAP3K9 MAP4K1 MAP4K2 MAP4K4 MAPK1 MAPK11 MAPK14 MAPK3 MAPK8 MAPKAPK2 MAPKAPK5 MARCO MASP1 MASP2 MAVS MAX MBL2 MBP MCL1 MEF2A MEF2C MEF2D MIF MKI67 MKNK1 MME MMP3 MMP9 MPPED1 MR1 MRC1 MS4A1 MS4A2 MSR1 MUC1 MX1 MX2 MYC MYD88 MYL2 NCAM1 NCF4 NCR1 NEFL NFATC1 NFATC2 NFATC3 NFATC4 NFE2L2 NFIL3 NFKB1 NFKB2 NFKBIA NFKBIZ NLRP3 NOD1 NOD2 NOS2 NOTCH1 NOTCH2 NOX1 NR3C1 NT5E NUP107 OAS1 OAS2 OAS3 OASL OAZ1 OXER1 PAX5 PDCD1 PDCD1LG2 PDCD2 PDGFA PDGFB PDGFRB PECAM1 PIGR PIK3C2G PLA2G2A PLA2G2E PLA2G4A PLA2G6 PLAAT4 PLAU PLAUR PLCB1 PMCH PML POLR1G POLR2A POU2F2 PPARG PPBP PPIA PPP1R12B PRDM1 PRF1 PRG2 PRKCA PRKCB PRKCD PSMB10 PSMB5 PSMB7 PSMB8 PSMB9 PSMC2 PSMD7 PTAFR PTGDR2 PTGER1 PTGER2 PTGER3 PTGER4 PTGFR PTGIR PTGS1 PTGS2 PTK2 PTPN2 PTPN22 PTPN6 PTPRC PYCARD RAC1 RAF1 RAG1 RAG2 RAPGEF2 RELA RELB REPS1 RHOA RIGI RIPK1 RIPK2 RNASEL ROCK2 RORC RPS6KA5 RRAD RTRAF RUNX1 S100A8 S100A9 S1PR1 SDHA SELE SELL SELPLG SERPING1 SH2D1A SHC1 SIGIRR SIGLEC1 SIRPA SKI SLAMF1 SLAMF6 SLAMF7 SLC2A1 SMAD2 SMAD3 SMAD5 SMAD7 SMPD3 SOCS1 SOCS3 SPP1 SRC STAT1 STAT2 STAT3 STAT4 STAT5A STAT5B STAT6 STING1 SYK SYT17 TAGAP TAL1 TAP1 TAP2 TAPBP TARP TBK1 TBP TBX21 TBXA2R TCF4 TCF7 TFRC TGFB1 TGFB2 TGFB3 TGFBI TGFBR1 TGFBR2 THBD THBS1 THY1 TICAM1 TIGIT TIRAP TLR1 TLR2 TLR3 TLR4 TLR5 TLR6 TLR7 TLR8 TLR9 TNF TNFAIP3 TNFAIP6 TNFRSF11A TNFRSF13B TNFRSF13C TNFRSF14 TNFRSF17 TNFRSF18 TNFRSF1B TNFRSF4 TNFRSF8 TNFRSF9 TNFSF10 TNFSF11 TNFSF12 TNFSF13 TNFSF13B TNFSF14 TNFSF15 TNFSF18 TNFSF4 TNFSF8 TOLLIP TP53 TPSAB1 TRADD TRAF1 TRAF2 TRAF3 TRAF4 TRAF5 TRAF6 TREM2 TRIM39 TSLP TUBB TWIST2 TYK2 TYROBP UBB UBE2L3 USP9Y VCAM1 VSIR VTN XBP1 XCL1 XCR1 ZAP70 ZBTB16 ZEB1 ZNF205
